Source: Rummagene, which extracts columns of genes from supplementary tables. Genes are given as human symbols even where the study used another organism, and not in the table's order.

Genes (5): CTCF, DNMT3B, HMGB1, KAT6A, KAT6B
Column: pone.0032928.pdf-2-Chromatin-Modifying

Paper: PMC3295790
